Paper: PMC5374077
Source: Rummagene, which extracts columns of genes from supplementary tables. Genes are given as human symbols even where the study used another organism, and not in the table's order.

Column: jciinsight-2-91868-s002.xlsx-All_summary-GSE35495; jciinsight-2-91868-s002.xlsx-GSE35495_txt-M2_GSE35495
Caption: Supplemental Table 7
Genes (485): PHTF2 TTC3 NCF2 SNX5 AIF1 MRC1 MFNG AHR SDC3 FABP4 CARD8 H2AZ2 DUSP7 ALDH5A1 TKT ATRN GPRC5B FN1 TGFBI GNAQ RAD51AP1 ATP8A1 FAM13A IQCK FZD3 CITED2 OSBPL11 TPCN1 TRAM2 PIK3IP1 CD180 JARID2 TECR ENOSF1 CD4 CTNS HS2ST1 SASH1 SLC47A1 C5AR1 FLI1 FPR3 APLP2 RPS6KA2 SAMD4A ANP32A CIITA LBR HLTF QSOX1 TMT1A LPAR6 NDRG3 SYK EPB41L2 PKD2 DBP ARHGAP4 GDE1 MYC CD209 UTRN P2RY14 MACROH2A1 TNFRSF11A RIN2 QPCT EGR2 CHST15 KLHDC2 CARD9 TREM2 XYLT1 BLVRB RXRA HNMT FOXN3 RHOQ INSR CCL13 LZTFL1 SH3BGRL3 DNPH1 AHCY IRAG2 PBX3 GALNT1 CD36 DNMT1 NAA16 EVL MPC1 CD300A TSPAN4 LMO2 FGL2 SGK1 WNT5B CDC42EP3 VAT1 KCTD12 TLR5 HPCAL1 CDR2L MKKS SNX1 CFP SLC7A11 PCSK5 ALOX5 QPRT RNASET2 ZNF395 CAT CD9 ITGAX ITSN1 IL17RB ARL4C ATP6AP2 ANXA6 STAB1 MS4A6A PON2 ALDH9A1 CSF2RA AP1B1 SLC2A3 SRPK2 ADORA3 PLXDC1 LY86 MRTFB ORAI3 HFE LIPA NTAN1 HLA-DQB1 MAF MID1IP1 NEK4 BIN1 FEM1B SATB1 AIFM1 TPP2 HLA-DMB UAP1L1 GMCL1 HACD2 CKAP2 ITPR2 SLCO2B1 NAIP ARHGDIB GLIPR1 ERLIN2 CCL23 JAG1 RARA EIF1B CLMN PTPRE ABCA1 SORL1 LPL RIN3 PDGFC FCER1A ATP2A2 PAPSS2 HDAC5 BRD3 CCPG1 ZNF106 CHCHD7 CHPT1 INPP4A ZFYVE16 DUSP6 TGOLN2 ZMIZ1 TK2 AHNAK RUBCNL SDC2 MPP1 OLR1 THBD OSBPL1A DNAJC4 ST6GAL1 CDK19 ZNF516 SGPP1 PDXK PICALM ALDH1A1 TRPS1 HHEX APPL2 CREB3L2 HS3ST2 AKAP11 VEGFB GSAP TPP1 PHYH ZNF331 COLGALT1 GMFG TM6SF1 QKI TPST2 DAB2 KLHL24 RNF130 HSPA6 RHOT1 PPT1 DENND4C TXNIP GAS6 PRKACB CD93 FXYD5 TCFL5 RCOR1 HTR2B ATP1B1 RCBTB2 RUFY2 MAFB CPM SPINT2 MEGF9 CRYL1 GASK1B SCAMP1 KIAA0232 PRKCB PDK4 AMPD2 ASAH1 CSF1R RHOBTB1 ZCCHC14 EPHX1 HS3ST1 MGAT5 SLC29A1 RNF125 KIAA0930 CAMK1 CCDC69 PCMTD2 PRKD3 SGMS1 ITGA4 CREBL2 AP2A2 ATM CTNNAL1 AKR7A2 CD28 SKAP2 TGFA PTGER2 PLEKHF2 TACC3 ABCC5 TSPAN7 TNFRSF21 SIGLEC7 CERK TTC13 TOB1 CLEC4A MBP HTRA1 RCBTB1 CA2 PDLIM2 CD37 HMG20B CXCL12 LGALS8 MLEC AUH ABHD2 GRAMD4 NUCB2 RNASE6 PIK3CD ADAM10 FBXW2 SH3YL1 ATP6V0A1 MEF2C OGT ABHD6 MILR1 GAS7 ITGAM DST FES UBL3 GPR65 PPP3CA CCL18 CYBRD1 NFATC3 NT5DC2 RAMP1 RHOB CCDC28A CCL17 CTSD GGA2 BPTF FRMD4B SLC7A8 PCYOX1 PTGS1 CCDC22 GNPDA1 IRS2 OPN3 P2RY13 MGST2 PIK3R1 LDLRAD4 RMND5A IL1R1 ARMC9 SHCBP1 MS4A4A ZNF217 ADI1 CYB5R1 MSR1 LIMS1 TMEM51 DACT1 PTPN6 RRAGD FARP1 PHF20 F13A1 RTN3 PLPP3 SORD IMPA2 SERP1 KCNAB2 SLA PABPC4 ERP29 RPA1 SLC46A3 IGF1 CD302 JMJD1C MAD1L1 CALML4 RAB38 COTL1 TBXAS1 FOS ARHGEF40 GALC PYCARD HSPBAP1 NAP1L1 EPAS1 SMC2 HEXB IGSF6 VSIG4 PLAU ATP8B4 KCTD7 WWP1 CLEC2B MOSPD1 HOMER3 OTULINL ACP5 CXCR4 DYRK2 IL18 XPOT BDH2 CLEC10A CTSC PLEC HERC1 OSBPL8 RCAN1 SLC38A6 TNFSF13 ABCC3 LRP1 SYNJ1 DPEP2 NPL GAA MAT2A NAGA ITGB5 HLA-DMA RGS10 FKBP15 DHRS3 RAB11FIP1 SCARB1 MBNL2 CACYBP LTA4H SGPL1 ADCY9 FRAT2 FCGR2B SMPDL3A HRH1 ATXN1 SLC4A7 MCOLN1 HSD17B11 SNCA FCER2 EVI2B ABAT CD14 NISCH OSBPL3 ALOX15 REEP5 SELENOP GATM HMGB2 ABCD3 ADK DNASE2 GSTM4 EVI2A CHN2 CEBPA TGFBR2 ADCY7 LRRFIP1 HOMER2 ME1 SYNE1 ATP2B1 IFNGR1 FRMD4A SLC5A3 NCAPH ARHGAP26 DAP EPS8 SH3BP5 CRTAP CSGALNACT2 PLA2G15 IL27RA PECAM1 PYGL FAR2 DOK2 NRP1 IQSEC1 ADCY3 HADH TIMP2 CLEC7A LY96 PREPL IQGAP2 RASA4 IPCEF1 CKLF KMO ZFP36L2

Column: jciinsight-2-91868-s002.xlsx-All_summary-Unnamed_1; jciinsight-2-91868-s002.xlsx-GSE35495_txt-M1_GSE35495
Caption: Supplemental Table 7
Genes (398): PFKFB3 SLC25A28 BTG1 IFIT1 CD80 HARS1 SSTR2 NBN MX1 VAMP5 ISG15 LAMP3 SAR1A ISG20 CSTA NECTIN2 SOCS1 TRAF1 LIMK2 C1S ZFTA NABP1 IFI44 VCAN IRF7 APOBEC3A RCN1 LAD1 ADGRE2 H2BC12L DESI1 C1GALT1 TUBB6 DIPK1A ENDOD1 RRAD STAT3 ADIRF NOC3L OXCT1 STK17A JADE3 LDLR GMPR CLEC2D AIM2 PML BMAL2 PLAAT4 PTGER4 LSS ADGRE1 TAP1 IL6 BLVRA GBP1 IL7R HIVEP2 NUPR1 MELK TSPAN13 IGFBP4 MSC IL2RA TNIP2 PSME2 MAST4 SPTLC2 GCH1 SBNO2 ROBO1 SP110 C1R TYMP ACHE AK4 RIPK2 IFITM1 STAT4 TPST1 TRIM21 TOR1B AQP9 CCR7 PAM LRRC1 CAMK1G H2AC6 C21orf91 CDCA4 DDR1 GIMAP4 DUSP5 ABTB2 TNF STAP1 RABGAP1L GTPBP1 KYNU IFIT3 EDN1 MT1M VRK2 KIAA0040 APOL2 CKAP4 COCH MICALL2 PSMB9 TRIP10 DNAJA1 HLA-F TARP MT1F PPP3CC LILRA5 PDE4B IFRD1 COA1 SCO2 ASS1 CLIC4 UBE2S CXCL11 ALAS1 CXCL10 CHI3L2 MYH11 GIMAP5 BSPRY IFI27 RAB29 SERPING1 TMEM268 ADARB1 WARS1 TNFRSF9 IFIT5 PCNX1 SNX10 SMCO4 IFIT2 CYRIA MUC1 DOP1A BRIP1 OASL HSD11B1 IFI44L MN1 CCL20 APOBEC3G EZH2 CSRP2 PTPN2 TRAFD1 MICALL1 MACROH2A2 DNAJC6 TMCC2 IFIH1 N4BP2L1 DHX58 FAS FFAR2 SRI CAVIN1 B4GALT5 GUCY1A1 ALDH1A2 MYO10 TUFT1 IFI35 BATF3 CASP1 APOL6 MREG LAMB3 RSAD2 INHBA SOCS3 APOL3 SYNPO IL15 ELL2 SLC1A3 GUCY1B1 CHST2 ORM1 PKIG AVEN RASSF4 S100A3 MT1E CEP15 RHOC NFKBIE SGCB LILRB2 IDO1 SLC6A12 PANX1 ZC3H12A CD200 CD38 N4BP2L2 TAP2 BAZ1A CD1D FJX1 RAB8B LMNB1 NAMPT H2BC12 SLAMF7 TNIP1 SAMD9 RELB PHLDA2 KCNMB1 TNIP3 CYP7B1 STX11 TXN SINHCAF BCL2A1 NFKB2 TMEM140 SNX7 EHD1 XPNPEP1 AMOTL2 DDX60 TGM2 PTGS2 SERPINB7 PVR CD40 WTAP PPP1R16B DYNLT1 ETV7 ENPP2 BATF DUSP1 IL4R IL32 TUBB2A CFLAR PNMA2 RGS16 PDGFRL IFITM2 PRPF3 STOML1 CUL1 H2BC5 SPHK1 FILIP1L GADD45G OAS3 STAP2 NKX3-1 HLA-DOB ALCAM TUBB3 IFITM3 PFKP IGFBP7 PLAC8 MX2 CBX4 LAG3 STIMATE EXTL2 MT1HL1 BTG3 PTX3 STAT1 TDRD7 NR4A3 LILRA3 HERC5 MAP4 SLC31A2 MYOF CADM1 PDGFRA FERMT2 ACSL1 OPTN XAF1 MT1X CASP5 OSBPL9 C1RL BCL2L14 PDPN CD44 TNFAIP3 ELMO2 SERPINB4 NETO2 LAP3 SLC7A5 ATF3 PSMA2 CYP27B1 PIGB TNFSF10 STK17B IL1RN MARCKSL1 FCHSD2 COL1A1 SLCO5A1 GRB10 PRKAR2B STEAP3 ABCC4 RUFY3 G0S2 BIRC3 RAPGEF2 MTF1 TNFAIP6 GBP2 CLU IL15RA FSTL1 POGLUT1 IL12B GADD45B VAC14 TRADD LY6E APOL1 SLC2A6 SPIB GIMAP6 PRAME ADAM19 RIGI PLA1A GPD2 NIBAN1 SQLE VWA5A FSCN1 FUT4 USP18 PTPN1 UBE2L6 DEPP1 DNAAF1 YBX3 OGFRL1 LAMA3 MT2A RSU1 OAS2 SPRED2 PTK2B TPM4 FLOT2 PPA1 SOD2 SLC25A17 S100A8 IRF1 PHF11 SOCS2 HIVEP1 C1QTNF1 MPZL1 ISCA1 SLC37A1 HESX1 CCL19 OAS1 PSMD12 CCL5 TNFSF15 CFB CXCL9 SLAMF1 PLSCR4 DNAJB6 MSMO1 PMEPA1 HERC6 DRAM1 RFTN1 EBI3 CDKN1A PDGFA PSME1 RHOH

Column: jciinsight-2-91868-s002.xlsx-All_summary-GSE32690; jciinsight-2-91868-s002.xlsx-GSE32690_txt-M2_GSE32690
Caption: Supplemental Table 7
Genes (439): MSH5 CEBPA MMP10 PLXNA4 FAM110B CEACAM19 STEAP3 CRACR2B QPCT PPM1J MRGPRE ANXA1 SHISA9 ANKRD36 ACOT1 XRCC5 IFI27 ECHDC3 CDCA3 TMEM37 SMPD3 RHBDF1 CNRIP1 CCDC88C FBLN5 NPAS4 CRPPA SLC1A5 PADI2 APEX1 TOP2A EMP1 DTL KIF11 GCNT1 LMOD3 SLC30A4 MYC HTR2B IDH2 TACC2 CNR2 LDLRAD3 TFRC NR2F1 HEBP2 DACH1 BUB1 RTN4RL1 TMEM144 RASGRP2 CDCA2 SLC39A12 ST6GAL1 SOCS2 ANGPTL4 POMGNT2 EMP2 BEX1 GATA2 CD300LD THSD1 CENPF FAM78B MAP2 LTF OIT3 ARHGAP19 PADI3 GSPT2 ITGA6 SYNGR1 HNMT RASGRP3 IQGAP3 CMBL RRM2 SULT1A1 POLE2 LRIG1 DHRS3 RNASE4 LRR1 CABLES1 SLC37A2 MRC1 ITGB3 SMARCA1 DHRS9 EEF2K SCD5 EPAS1 AQP3 ARVCF ALOX5 ALDH1L2 CD109 FABP4 PKP2 RHOJ LRRC17 TMEM154 UNC45B LRRC39 KIAA1217 GPD1 DOK7 EPHX1 GMPR MCTP1 RAB19 RHD ANKRD55 CTSK CHAC1 PDLIM1 CXCR4 IL1RAP FFAR4 LPIN1 SYNE3 CCR2 BTBD17 VASN ADSS1 PCK2 TOM1L1 CELSR1 ARL15 MAP7 IDI1 ERCC6 ITGB5 ANGPT4 EFR3B MCM2 TMEM158 ABCD2 NPL SPHK1 SKA1 NUP210 SLC7A4 ARMC2 EYA4 TSPAN5 IL33R PHGDH COLEC12 LRRC27 CCNB2 BCAR3 F13A1 RNF150 RGS18 CDCA7L DAGLB NEIL3 AK1 ENPP1 SPC24 MTSS1 PLA2G5 TRERF1 P2RY1 MAP2K6 NIM1K GPR183 CKAP2 CAVIN1 STAC2 FZD4 NCAPH MMP8 MATK ELOVL7 PTGS1 SH3PXD2A ACAP1 KIF20A CDR2L MMP12 NEK6 RNF144B BOK ZRANB3 NLRP10 RGS2 THBD CXCL14 AMZ1 SULF2 ASB4 ADCY3 SCRN2 KIF2C CBFA2T3 NCAPG HFE CCR3 THRA NRCAM S100A9 MAN2A2 IL36R CHEK1 ABLIM1 PDGFA ELOVL6 ICA1 CKB LIFR CPEB1 CEP55 PLXDC1 TEX9 FN1 KLHL3 VSIG10 GAS6 KSR2 DHCR7 SMO DUSP9 DUT LMTK1 PROKR1 HBEGF ARHGEF4 WDR90 DENND2C PLSCR4 TIMP2 KIF23 DUSP4 HCN3 NCS1 S100A4 IGSF3 MBOAT2 DAB2 UCP2 PRPS1 G0S2 RPP40 PPP1R1A MMP13 IRAG2 AK8 NUF2 WTIP MCF2L ST8SIA4 GPRASP3 MEF2C ANGPTL2 EGR2 PPARG TMEM150A FLT1 RAMP1 GPR176 BCAT1 TUBA8 PLXDC2 TM4SF19 SARDH EPS8 TK1 CLEC10A NR1D1 SQLE ZFYVE28 CLSTN1 IER5L SVIP ANXA3 JSRP1 MAP6 CDC20 ANKRD13B CD9 IL31RA SESN1 CD28 ZFP30 CGREF1 METTL27 SLC9A9 DCSTAMP INKA2 LRFN4 RAB11FIP4 CKAP4 KIF4A USP2 H1-5 CHST7 RAD51 ARAP3 RGS16 PAM UCK2 IRF4 CDCA7 NAV1 FAH TMEM119 HMGA2 DIPK1B RRAS2 CCDC80 LAT LAMA3 ITGAX DDX4 CHN2 IPCEF1 CCNA2 CD24 SOX4 NES CKAP2L NEURL2 TRIM2 GAPT FBXL16 SPINT1 AP1S3 NEK2 ALDH1A2 OLFM1 CHST11 TMEM26 ATP6V0D2 CERS4 PLK1 RAB3IL1 LMO1 PRKAR1B DHCR24 RTKN FADS3 DGKG OCSTAMP DAGLA KIF15 CITED4 PENK BRCA2 MAMDC2 MPO EEF1A2 EYA1 RBPMS2 LTB4R EXO1 RNF180 ADD3 RBP4 CDH1 FASN DAB2IP DEPTOR GALNT9 E2F7 ARHGAP6 RPL10A SAMD4A CHST3 WWC1 CDK20 ADGRL2 CIT GATM ATP6V0A1 PIMREG MGST3 CD34 RAB4A TNFSF8 DNPH1 PALD1 SCIN PBK SORT1 SPAG5 FGFR1 PRUNE2 PLXNC1 GASK1B RASSF8 ASPNAT HEBP1 MAFB PTER IGF1 YIPF7 CCL24 PCYOX1L SLCO2B1 CDC42EP3 RAD51AP1 DIO2 TREML1 SLC5A11 CX3CL1 SIGLEC5 CCNB1 DEPDC1B TPM2 NKAIN1 ABCB4 FGF11 ARG1 AQP11 GRIA3 UBE3D PLEKHF1 TMEM191C ALDH18A1 TPCN1 PADI4 ACOT4 MMP9 DCTD APBB2 GPRC5C BDH1 B4GALT4 AFAP1L1 RARB C1QTNF12 CD276 PYCR1 NUSAP1 KCNE3 PDE1C POFUT3

Column: jciinsight-2-91868-s002.xlsx-All_summary-Unnamed_3; jciinsight-2-91868-s002.xlsx-GSE32690_txt-M1_GSE32690
Caption: Supplemental Table 7
Genes (400): SPINK2 KIF3C MYO18B SEMA4A MX2 ACSL1 LPCAT2 NOD2 UNC5B PLBD1 EGFLAM GBP7 FOXI2 HDC GPR15 CXCL11 ANKRD34C SMAD3 AKT3 FPR2 NLRC5 SPIC CXCL16 HSPA1B DNASE1L3 STX11 GBP4 GHR RND3 ICOSLG FAS BCL3 LRRC63 FANCA RASGRF1 LY6S ACP3 PROCR GPR55 PDE5A SLC25A37 RD3 ATRNL1 ANTXR1 LARP1B EGLN3 MYCL MERTK GAS7 CD274 GPR141 NTS CDKN2B NOD1 AOAH CXCL9 IFIT2 GSAP DMWD DST TMA16 MISP LOX RCBTB1 GMFG P2RY13 CYBB SERPING1 TMPRSS4 ZMYND15 GBP6 SOD2 RAB33A CST7 RAC3 INHBA C1RL CMPK2 KLRK1 IL18BP PLA2G7 PDE10A GSTT4 AMPD3 CALHM6 GJA1 TSPAN3 TM4SF5 DUSP8 PARP14 NAP1L2 GBGT1 POU2F2 PCSK1 GBP3 CCNE1 MARCKSL1 MAB21L3 ME1 ITGAL THBS4 IL13RA1 NFKBIZ BCO2 BMP1 HSPA4L CTSC FHOD3 SAMHD1 TLR2 IL1RN EEIG2 FZD1 ARID5A IL6 HERC6 PCP4 IL23R MMP14 LAG3 GGCT IL1B SAA1 STX2 CHIC1 BST1 CP MX1 GPR162 TNNI3 UPP1 CHST1 INMT PFKFB3 LPAR1 SLC7A11 ENPP4 SERPINB2 ALPK2 MSI2 PDE4B CD40 NUMA1 TMTC2 CCL5 CHRNA5 SRMS IL15 ST3GAL5 SKIL STYK1 HCAR2 DUSP16 LRRC8C GFPT1 CXCL10 P2RY14 GPR132 CIITA SUSD2 IL36G TNIK RHOBTB1 SLC6A19 TNFSF15 SLAMF1 AOX1 ISG20 THBS1 C3 TENM4 FAM13A RABGAP1L IL12A PRDX5 RELB DNMT3L PLAAT3 ZC3H12A NFKBIE MCEMP1 GCA TRIM6 ORM2 ADRA1A IRF1 SYNPO2 HEATR9 UBD RNF144A PYHIN1 CCRL2 CXCL1 IFIT3 MLLT6 DAPK2 SELL AKAP6 COL6A3 CD300E SPATA13 EHD1 RELL2 ZDHHC2 CLEC6A TNFSF10 CYFIP2 ORAI2 PTGES IL12RB1 TAPBPL CLIC5 CD86 BCAR1 SLCO3A1 ZSWIM5 ARL4A HTRA1 RRAD SCT IRF7 SLC39A4 PARP8 SLC31A1 LTBP2 IL1A FAM3B GBP2 PPFIA3 CFB PRKCE AIF1 SH3BP4 CNN3 FOXL2 TMEM67 TNF PLPP1 SEMA7A PDE1A LYSMD2 MMP25 RASSF4 IL2RG SLAMF8 OASL CASP4 LMO4 ZC3H12C RNF24 MROH8 BIRC3 SRGAP1 IFI44 VCAM1 STAT1 CARMIL1 BCL2L14 NFKBIB C4B B3GNT4 WNT6 TREML4 SDCBP2 SERPINB9 LCN2 TNFSF4 USP18 GPR84 PNPLA5 KALRN PSTPIP2 RTN4R CYSLTR2 JDP2 TARM1 PRSS53 CDKL3 TNNC1 FNDC3A NFKBIA KYNU SOCS3 BNIP3 RND1 IL15RA CFLAR PRM1 SLC16A3 ACOD1 ANKRD33B VCAN WNK2 FBN1 PILRA RAPGEF2 TNFRSF14 SEMA3C HRH1 IGFBP7 PAX4 IFIT1 PKN3 LACC1 COL4A2 RGSL1 INCA1 HRH2 CSF3 SLC17A8 RBPMS GPR18 MARCO SOCS1 NFKB2 IL12B FGL2 TMIGD1 FBXL5 TPBG MGARP CD69 GBP5 CLEC9A CLEC4E PHACTR3 RTN2 CPLX2 HSPA1A PDGFRL SLC44A3 BMP8B LST1 IRAK3 ZBTB32 SLPI IFNB1 PTGS2 FLRT3 CD38 ACOXL NOS2 TIMP1 HSH2D IDO1 INTU SLAMF6 GALNT3 MED13 CRIPTO ADGB GPR83 PDPN ICAM1 RSAD2 FPR1 BATF2 SYT7 LTA DCN NLRP3 PACSIN1 CRIM1 RAB20 TANK CACNB4 CH25H ZBP1 PLA1A SLC31A2 PLAC8 LY75 RASGRP1 ORM1 KCNAB1 ARL5C LRRC4 SERPINE1 MXD1 CXCL2 KLF8 MB21D2 PPM1N COCH FAM114A1 CCL19 LHX2 SLAMF7 ADORA2A ISG15 TAP1 PTCH1 SMPDL3B TRAF1 FABP2 CD14 IRGM SLC2A6 COL2A1 MEFV

Column: jciinsight-2-91868-s002.xlsx-All_summary-GSE63245; jciinsight-2-91868-s002.xlsx-GSE63245_txt-M2_GSE63245
Caption: Supplemental Table 7
Genes (101): OPTN ENPP2 ASB2 LANCL1 SLC35G1 HERPUD1 EBI3 SH3PXD2A ADK FAM107B SMAD3 SDC2 SIK1 CNKSR3 SLC24A5 SLC9A9 RAB3IL1 ARHGAP26 FYN TPCN1 GGACT CAMKK1 UST UGCG LRP5 OCIAD2 BBX SCN3B TDRKH PSD3 RAPSN PCMTD1 ELMO1 OTUB2 BAMBI CD79B CNRIP1 ARHGAP12 SLC16A6 SLC16A9 LANCL3 TSPAN4 CRIM1 SLC14A1 RASGRF1 CD55 MANEA HPGDS SESN1 B3GALNT1 CD83 CSN1S1 RALGPS2 TANC2 SLC12A2 RAP1GAP2 DMXL1 NME4 FAM174B EDNRB LTN1 NHS SLC45A4 CHIC1 SEMA7A SPIC GRIA3 CORO2B ICAM1 ETV5 CD4 DLC1 BANK1 CD5L HIVEP3 SUCO PTP4A3 SCN1B PRRG1 PDE10A THBD PGAP6 MTR EEIG1 ATP8A1 STAU2 TRAPPC2 FAT3 CPQ LGR4 PHYHD1 FGF11 TMTC4 RPS12 PECAM1 PTPRM SMAGP POFUT4 FOLR2 LBR FCRL1

Column: jciinsight-2-91868-s002.xlsx-All_summary-Unnamed_5; jciinsight-2-91868-s002.xlsx-GSE63245_txt-M1_GSE63245
Caption: Supplemental Table 7
Genes (247): LRPAP1 SLC1A2 RAI14 GPR132 S100A4 CXCL3 MFGE8 CGNL1 GTF2H2 PON3 CHPT1 DDHD1 F7 SLC36A2 IL6 APBB2 STAC2 CDKL5 SDF2L1 AFF2 LCN2 IL36R KCNN3 CXCL1 ABHD3 NFKBID AGTRAP ITGAX PTGIR IL1RN PLS3 GPR141 SLC2A1 SPATC1 P2RY13 ORM1 OSBPL3 RBFOX2 MMP9 OLFM1 IL13RA1 CCL5 CCR5 BDH1 ST8SIA4 ARHGAP31 DPEP2 SLC1A5 PSTPIP2 AK4 CLEC7A GSTM2 ARHGEF37 OLR1 PTGS2 SCIMP HP IL7R RHOV FADS2 MAK S100A10 MYOF EGLN3 PLPP3 DMXL2 SLC7A2 SLC25A37 KYNU ACP3 NAAA DOK2 ANXA1 HCAR2 SLC16A3 SLC30A4 GLIPR2 BST1 ASB11 PTGES P2RX5 SPINT1 C3 PROCR AHR GYS1 CCBE1 TIFAB ARG1 S100A11 RAB11FIP1 CLEC4E SOCS3 CSF2RB MALT1 IL12A FABP5 MYADM GCNT2 RAB19 S100A6 MGST2 DNA2 CRIP1 DACH1 TREM2 ANXA4 ST6GALNAC6 MREG MOB3B ABCD2 CIDEB CLEC5A SRC PDLIM7 FZD7 DCLRE1B TMA16 STING1 SEMA4B PLCB2 PLXNA1 IL15RA IL1B TENT5C CD9 ANTXR1 SVIL GALM DENND3 TRAF1 CMKLR1 JAK2 NLRP3 TBXAS1 MCOLN3 DGAT2 ACAP1 TAGLN2 CD300LF SLPI PGD ATP10A CD14 ATP8B4 CTSK FUCA1 ALAS1 PLK3 RUNX3 SMPDL3B LY6S GDE1 BHLHE40 PFKP MMP8 SNX7 SIX1 F10 PELI2 ACSL1 NAPSA GPR68 ACTN1 MMP2 MCEMP1 ARHGEF3 SLC6A12 ENO1 PLP2 FABP4 THBS1 JAG1 SPACA6 SHISA5 PTPN3 GSAP PMP22 TM4SF19 SGMS2 FCGR2B BTG1 CD200 PLEKHN1 PLXDC2 TARM1 SMIM3 LIPN CD74 MMP12 BEST1 CAPG SERF1A DOCK5 SFXN3 CSF2RA NOS2 SCD INHBA ANPEP CDC42EP2 P2RY14 PAG1 ALDOC PRICKLE2 AXL SUSD2 IL1A CXCR4 FN1 LGALS3 SLAMF6 DHCR24 LARGE1 MICALL2 LPL PDPN EGR2 SLC7A11 B3GNT3 TGFBI TREM1 CPNE8 ATP6V0D2 FAM20C SGK1 CLEC9A RAB3D PTPRE LY75 TUBA4A PBX1 HTR2A PTGR1 FOSL2 PLEKHG1 NIBAN2 RBPMS RUNX2 TACSTD2 VEGFA CLMP LPAR6 CXCL2 SEMA4A TGM2 BHLHE41

Column: jciinsight-2-91868-s002.xlsx-All_summary-GSE51466; jciinsight-2-91868-s002.xlsx-GSE51466_txt-M2_GSE51466
Caption: Supplemental Table 7
Genes (252): STAC EEF1A2 PDXK CD28 ROS1 QPCT BEX1 CCDC3 PIP5K1B RNF144B LIPA SLC39A12 DTL RAB13 SULF2 DPPA5 RAB3IL1 LONRF3 ZMAT3 VWF ARHGAP19 KIF23 AMIGO2 NR1D1 PLXNC1 DNMT3A DEPDC1B IQGAP3 CIDEC CLEC7A MSMB RGS2 ASB3 IL6ST IL17RB STMN1 GPD1 STAB2 LTF DMD ARHGAP6 SHCBP1 FSD2 ATP1A3 CTSA TMEM26 CENPA KLF4 SLC36A2 CCNA2 STMN2 TFRC ANGPTL7 BSN CFH TMEM151A NUF2 TRERF1 MAP4K1 POLR3G DUT NRP1 SOWAHD CD9 ARMC2 ISL2 S100A4 LRRC27 TNFRSF17 SSR1 EDNRB AWAT1 TRA KNL1 BRCA2 KRTAP5-2 KCNJ3 CDKL2 AQP1 PMCH LYZL4 TSPAN33 GAS6 NEK2 NRCAM CEBPA KIF4A AGBL2 ATP6V0A1 IGF1 KSR2 E2F2 TIMP2 CEP55 CLSPN RYR1 TSNAXIP1 SLC26A6 GPR183 GNGT1 MYOM1 ERCC6 LCN9 SLC40A1 AWAT2 B3GNT7 FDFT1 RCAN2 KIF11 DAGLB SAA4 MMP12 TMEM154 AGAP1 SLC25A13 CRIP1 FOSB BIRC5 CENPN NDC80 NSL1 DCSTAMP CDCA3 KNTC1 SCN3A FSIP2 RBBP4 ALOX5 DHRS9 PRKAR1B CP PRPS1 APH1B LPL PTGS1 SPAG5 CD96 CMBL CBFA2T3 IGFBP4 BUB1 GATM GFI1 ECT2 SLC38A4 KIF20A IDH2 KLRC3 BRIP1 ATP6V0D2 SMAP2 GCNT1 NUSAP1 FABP4 MBOAT1 CBLB TECTB MTSS1 HOXC11 TEX9 TIPE3 EGR2 ARL11 ARG1 BCAR3 MND1 TRAPPC2 GRM6 HIP1 CXCR4 MARS2 RPP40 SYNGR1 NEIL3 BTLA MICAL1 DPPA3 STXBP5 ARHGEF4 WEE1 SGO2 CDCA8 ANLN CCL24 DEPTOR TBC1D4 LIPN TPP1 CLIP4 IRF4 TANC2 BUB1B EDIL3 ZWILCH PCYOX1L MATK SFRP2 ST6GAL1 SLC9A9 RAD51 KIF18A TMEM144 SLC17A3 NR2F6 LRR1 LRFN2 CLDN11 ADSS1 POLA1 TSPAN5 CCNB1 UBE2C H3C8 CES5A GNAT3 GSG1 P2RY1 CENPP CKB SLC15A2 CD300LB PMP2 SORT1 MCF2L MEGF9 NUP210 IDH1 PHGDH ETV1 MMAA ANKRD55 DNAH11 MRC1 CD34 FLT1 ASPM GDF15 GDA PALB2 CD36 TK1 ITGB3 ITGAX KIF15 QDPR MASTL PPARG KIF20B CDCA7L ITGB3BP SCTR TCEAL5

Column: jciinsight-2-91868-s002.xlsx-All_summary-Unnamed_7
Caption: Supplemental Table 7
Genes (361): IRGM LAMA1 PLCB4 SMAD3 TREX1 TNFSF11 SOCS3 DAXX SLAMF7 SMOC1 BST1 NELL1 CCL3 PLAT SMPDL3B NFXL1 AOC1 PML PARP12 CXCL14 RARRES2 SEMA4A ADRA2A BNIP3 ELOVL2 MARCKSL1 PDPN ACP3 CCRL2 LRRC4 ADAR NKD2 GREM1 PTGER4 ISG20 PHACTR1 ITGAL EHD1 PYHIN1 LY6S PLEKHA7 JAM2 UBD FAM3B SERPING1 UPP1 EIF2AK2 CCL22 SPINK2 NOS2 RAPGEF5 SERPINE1 SPIC UBA7 PNP TSPAN18 ZNFX1 HAS2 SOCS1 C2 SLFN13 OSMR AGRN SALL2 PIK3AP1 DNMT3L ARG2 IL12B PLA1A SOD2 BATF2 TRIM34 PSTPIP2 GBP6 FGL2 ZBP1 DHX58 PTGS2 TNIP1 IL19 CDC42EP2 TNFAIP6 NOX4 TNIP3 AICDA RASA4 SLC28A2 NLRP3 PRDX5 MX2 SERPINB2 IFIH1 PILRA TOX SAMHD1 BATF CPD MXD1 SLITRK6 TXLNB CXCL9 GFPT2 ITGA5 PLA2G7 PLAC8 SLAMF1 MMP3 JAML PIM2 GPR141 AOAH GBP1 SLC31A2 PLPP1 RALGPS2 CD200 SP100 CLEC2D OAS2 XKR8 HP F3 CRIPTO SOX30 KCTD12 PARP9 C3 CLEC6A RASSF4 POU2F2 CXCL16 SOX11 CFAP251 SLC16A3 ABCA1 IFI27 COL5A3 GPR18 NR1I4 IKBKE GSTT2 BST2 STAT1 PARP14 MNDA SLCO3A1 CLEC4D CLEC12A NFKBIA LRRC8C SDC1 EGR1 GLP2R TIMP1 BCO2 IL13RA1 CD55 FBXO39 RGS9 GLRX SLFN5 GZMB TNFSF9 ENPP4 PRG4 CHIC1 IL18 SLC7A11 GBP5 RTP4 CD38 LIPG APLN TMEM45A PTX3 PDE7B STAT4 DCN TMC3 IGFBP5 DST CMKLR1 CCR7 LIMD2 PARP11 PSMB8 FYB1 CD274 MITD1 SLFN12 ITGAM SP140 SLAMF9 C1R MGAT4A IFI44 ARL5C IL6 EBI3 IL1RN MMP13 HAMP RAPGEF2 LGALS9 MMP10 SLAMF6 KLB GCH1 RASL11A NT5C3A ZMYND15 AGTRAP OSBPL3 PDE4B RASGRP1 DDB2 CFLAR TLR1 ZNF319 CSF3 NTNG2 IFNG AIF1 PHF11 NOD1 HTR7 CD14 SLC49A3 TNF HDC ALOX12 GSTT1 ARID3B SAMSN1 GMFG TRIOBP TRAF1 LST1 TAP1 CCL8 PTGES IL23R TNFRSF9 CYBB TNFAIP3 SKIL KCNA3 CP ITGA11 TSPO GEM TLR2 IFNB1 OAS3 CLIC5 TGM1 MLLT6 GPR35 ICAM1 SLC2A6 ACP2 ADORA2B IFITM1 PHF8 EGLN3 SLC13A3 TBX3 HCAR2 LTA IRAK3 RAB20 PSMB9 XYLT2 UBE2L6 GBGT1 GBP2 PROCR GCNT2 APBA1 ELL2 P2RY13 TMEM171 TIMD4 IL36A TAPBP BIRC3 MALT1 INHBA IL10 SAA2 TNFRSF14 ETS2 JAG1 ANGPT1 MEFV PHLDA1 OVOL1 PPFIBP2 LUM IL18BP MMP25 ADAMTS4 COL3A1 CD40 TMEM178A BMPR1B ACSL1 FCGR1A SELENOW INPP5B FNDC1 CD86 RELB OLR1 ZCCHC14 MAOB SMOC2 PPBP DTX3L SYTL5 HTR1B CASP4 PDE10A CCL4 TMPRSS4 IL15 IFITM3 HIF1A ICOSLG INPP4B NLGN2 EPSTI1 CST7 ATP10A MPP2 STAT2 SLPI IER3 IL12RB1 LGALS3BP MMP14 GLIS3 NECTIN4 PFKFB3 MREG NFKBIE KLRK1 SP110 STC1 IL36G RIGI CXCL5 DUSP16 TRIM21 NOD2 CXCL1 TNFSF15 GPR85 LMCD1 RBPMS MRPL39

Column: jciinsight-2-91868-s002.xlsx-All_summary-GSE53321
Caption: Supplemental Table 7
Genes (447): SFT2D2 MMACHC APEX1 PLA2G15 PAM ALDH6A1 RRM2 LRR1 WDR77 PRRG1 CKS1B NEK2 HPGD CXCR4 PRUNE2 ITGB5 TFEC GRK3 CENPE SPC25 DOCK1 GCNT1 MEF2A MICAL1 CALHM2 IRF4 RNF166 DAB2 SORD UBE2C CD200R1 ATXN1 LPGAT1 LIFR GMPR IGF1R KIF20A ARAP2 CSAD APOC2 ENC1 CD300LD ATP6V0A1 PTGFRN FASN TMEM176B CYP51A1 TPP1 ENPP1 CCNB2 S100A6 CRIP1 CRACR2B RAD51 NOP58 ANLN HEBP2 CNRIP1 CHST7 PRPS2 NPL HFE BUB1B MXD4 WWP1 RACGAP1 APBB2 BBX GPR176 KLHL24 PDCD4 BCAR3 LSS ADCY7 SGSH GSTO1 GLUL COLGALT1 LPAR6 EYA4 TLE1 CDC42EP3 ASAP1 AP2A2 RAD51AP1 ADO RUNX2 DHRS3 TCEAL8 NAA50 SC5D SKA1 USP2 LONRF3 BCL2L11 MCM6 GOLIM4 SHISA9 CNOT6L FIGNL1 HEBP1 CFH PCP4L1 ITGA6 MYO5A BATF3 PRKAG2 MAMDC2 ATP6V0D2 IDI1 HNMT RRAGD OLFM1 SQLE MGST3 RPL5 IFI27 VGLL4 FDPS GPR155 HMGCS1 RIN3 SERINC5 UAP1L1 ADGRL2 ZNRF3 GPD1L HMGB3 PRNP STMN1 STARD4 SLC39A10 HNRNPLL ST8SIA4 RRAS2 FCGR2B RNF144B ATOSA OSGEP SBK1 RGS18 IL6ST SLC39A6 KIF11 MAFB RPL10A TMEM64 LPIN1 RPL22L1 DUT ZFYVE21 SCN3A OIT3 ADCY9 TIAM1 TFDP2 NCAPG ABI2 GAS6 CCNA2 CD93 CIBAR1 ADSS1 CDCA3 FKBP9 PALD1 FADS1 SLC17A5 DEPTOR SLCO2B1 AMZ1 CDK1 TMEM109 CENPF DNASE2 LIMK1 ARSB ADAM19 TMCC2 PLXDC2 TNFRSF21 PDGFA TCEAL9 TFRC NABP1 DDHD1 LMNA DENND4C TRIM37 HS2ST1 RGS10 MMP8 COLEC12 FOSL2 TIMP2 LYZL4 UBTD2 FKBP5 ATP13A3 CD5L CD300A ZNRF2 CDC20 MAN2A2 HAL ITGB3 PLXND1 IGIP AURKB LPCAT1 TMEM154 RHOJ YPEL2 KIF23 PFN2 PRMT3 KIF2C SRM CNR2 CLCN5 CKAP4 TXNDC16 IDH2 ARL4C SULF2 KCNK6 AGMO TMEM26 WDR12 SOCS2 MARVELD1 SVIP ARHGAP6 TOP2A RPS6KC1 ANGPTL2 KTI12 CEBPA SNX5 SECISBP2L DUSP4 RAB34 TK1 PANK1 VWF DBP RNASE4 SMC2 CD24 SESN1 MEF2C CISH PBK TTC28 MMGT1 ARHGAP26 FOXN3 SCD5 EPHX1 MCF2L RCBTB2 BUB1 ARG1 MVD ID3 S100A4 MIB1 GNAQ FLT1 NLRP10 CEP55 CPEB1 HACD1 BHLHE40 CLEC7A GALM CHEK2 SLC25A15 BEX1 IGF1 TSPAN4 RPL3 TMEM37 FYN UTP20 CENPA FBXO32 TBC1D8 NIBAN1 IDH1 LRRC27 GPRC5C ABHD15 ETFBKMT SEMA6D POGLUT3 ITGAX TRIM59 HAGH DOCK10 PUS7 DKC1 UBE2T IVNS1ABP ARL15 NUSAP1 F2R KLF9 SMAP2 CENPI ANXA1 ACTN1 GSDME AMPD2 HELLS SULT1A1 TBC1D16 MCM2 EMP1 NAV1 PANK3 CREB3L2 ID1 ECT2 CASP6 BMF PDE3B PDCD1LG2 PLXNC1 SLC5A3 ETS1 PELI2 RAB3IL1 RGS2 DAGLB PLEKHF1 GATM JMY CDKN2C TSPYL4 CLEC10A SNN HADH SNX9 LYPLAL1 SLC9A9 PPP2R3A FCHSD2 FDFT1 CEP68 AGO4 GLS PMEPA1 COPRS SLC46A3 OXR1 TMEM144 EEF2K PDIA4 PRC1 PDGFC PHACTR2 SLC39A8 EGR2 MKI67 KLHL21 CDH1 DHCR7 QPCT CD9 PRXL2A MRC1 LDLRAD3 KIF20B ACSL3 IKZF2 MCTP1 CHN2 BIRC5 CCNB1 ZFP36L1 ASPM MCM7 PDXK EYA1 C1QTNF12 AP1S2 PGM2L1 ANXA3 AHR RNF180 PRKD3 SLC26A11 OTULINL PPARG EPAS1 MS4A7 ABCD2 ARHGAP19 SGK1 RRP8 PRMT7 IPO4 PTGS1 RAI14 C1QBP DNMT3A FAM117A MCOLN3 TREM2 GASK1B POLE2 TBC1D4 SIGLEC5 REPS2 FCGRT AGAP1 GPR183 ST6GAL1 B3GLCT ADIPOQ IGFBP4 FBXO5 PAOX ATIC CD28 SLC37A2 SOCS6 NEK6 CDCA2 PINK1 GPR34 MCRIP2 QDPR SLC30A4 TGFBR1 POLA1 TCP11L2 NSMF MATK SOX4 S1PR1 CD300LB APLP2 PRPS1 IER5L SYNGR1

Column: jciinsight-2-91868-s002.xlsx-All_summary-Unnamed_9
Caption: Supplemental Table 7
Genes (380): GBP3 IKBKE RAC2 ITPR1 THBS1 CCL2 RSAD2 LY75 ADM NR1I4 CFLAR SLC16A3 KLF6 CD86 SMPDL3B AFP RNF213 LYN CCL8 GBP2 DCP2 FGL2 JAG1 IL1B STAT3 FCGR1A PIM1 TSPOAP1 THEMIS2 CXCL2 DUSP28 IRAK3 PLPP1 SLC31A2 CYSLTR2 MLKL FANCA KYNU CCL5 FAM162A CXCL11 TREML2 MET PDPN TIMD4 DTX2 GLIS3 PYHIN1 NMI MAGI3 IL18BP RNF135 HELZ2 GPR84 LCN2 ASS1 RHOH UBE2L6 CFAP210 SERPINE1 NOD1 KCNAB1 GCA P2RY14 LPAR1 PITPNC1 IL15RA SIPA1L1 OAS2 OASL CD300LF OAS3 SLFN5 LYSMD2 BST2 TMA16 PIK3AP1 HRH2 TNFRSF14 HERC6 HCK KLRK1 SLAMF8 RIGI ANKRD37 MX2 STX2 BATF PHLDA1 IL15 TMEM171 MSI2 SPIC MDM2 MSR1 MAB21L3 MXD1 HMGN3 HSPA1B UBD LGALS9 IFITM1 INTU GPR18 C3 TAP1 DPY19L3 RGCC SLC2A1 P4HA2 LRRC4 SOCS1 AK4 IL1A MAP4 PARP9 CEMIP2 IFIH1 INPP5B LRRC8C CH25H IL13RA1 RNASE6 PSAT1 RAPGEF2 DUSP1 PTK2 MALT1 CXCL10 RGS1 FYB1 PLA2G4A ZUP1 FAM114A1 PKP4 TPX2 IL12RB1 HK1 MOV10 CMPK2 IRGM IFIT1 RBL1 STX11 FZD1 USP18 GSR ATP10A PFKL IFI44 PARP14 GAS7 GBE1 CASP1 TNFSF10 IFIT2 CCL7 JDP2 EDN1 RAP2C TRIM21 SCO1 PROCR SLAMF1 INPP1 PLAC8 PLCL2 CD200 LMO4 MED13 AFTPH ZNFX1 CASP4 CLEC4E TMTC2 PGM2 ANKRD66 NOS2 SAMHD1 MYO10 ZC3HAV1 EEIG2 MARCO STAT2 IRF7 PML HCAR2 TRIM25 SLC2A6 CD274 CD40 ABCC5 PLAGL2 SPRED2 CTSC FAM3B MTHFR GADD45G PRELID2 GFPT1 ATXN7L1 LY6S ST3GAL6 TSPAN3 PILRA MEFV PTGES CCL3 CCND2 IL1RN PNP PLAAT3 TSPO CABP4 RBPMS CNN3 EGLN3 IL18 PTGS2 NFKBIE SLAMF7 ISG20 CD69 TRAF1 TLR3 SLC31A1 IFIT3 IL36G TNF RNF24 LIMD2 ASF1A TAP2 MCUB CST7 PSTPIP2 CXCL9 HCLS1 CHCHD6 NAPEPLD SELENOW MARCKSL1 GNA13 NLRC5 EIF2AK2 CREM RTP4 PARP8 POU3F1 CASP3 CD38 PSMB9 IFI35 PCGF5 SPRED1 MICALL2 GBP7 ADGB SNX10 HMOX1 MYCL PFKFB3 PARP12 PTX3 SERPINB9 ERO1A PARP3 PRM1 SELL AKT3 PLPP3 HIVEP2 DNASE1L3 TMCC3 DDX4 PRDX5 EXOC3L4 USB1 COCH KLF4 ADAR FPR2 SNX20 UBASH3B ANKRD33B PARP11 IL10 ACOD1 RHOBTB1 IL12B HILPDA CD72 VCAN MMP14 MERTK ARID5A CLIC5 CCRL2 FPR1 HSPA1A BASP1 NUPR1 IDO1 FNBP1L DHX58 SOCS3 SPATA13 CRBN TPI1 NT5C3A SLC6A19 EHD1 PLBD1 TAPBPL GYPC BST1 VEGFA ST3GAL5 RASGRF1 AOAH NAP1L2 IL2RG SAMD9L LACC1 WNK2 SLAMF6 ICAM1 L3MBTL3 ADGRG6 EXT1 ACSL1 RAB20 CYRIA UBA7 PPFIBP2 GCH1 SOD2 DAXX CP DDX60 XAF1 CRIM1 NFKBIZ TNFSF9 TOR1AIP2 BATF2 SLAMF9 GLIPR2 CALHM6 CTTN VRK2 HK3 ENPP4 SP100 RGL1 GPR85 STAT1 BNIP3 GBP6 RAB33A IL6 CCL4 ZBP1 XKR8 FBXL5 SLCO3A1 MX1 XCR1 FAS SEMA4A IFITM3 DUSP16 UPP1 IGF2BP2 OTUD1 PELI1 MGARP OSGIN2 SETDB2 ABTB2

Column: jciinsight-2-91868-s002.xlsx-GSE51466_txt-M1_GSE51466
Caption: Supplemental Table 7
Genes (385): EIF2AK2 NFKBIA CCL4 SYTL5 CLEC12A BCO2 CXCL3 TMEM178A PSTPIP2 IFITM1 GPR85 IFIH1 MMP25 PDE4B MITD1 TSPO FYB1 RASSF4 SLC16A3 TNFAIP3 LGALS9 GBP5 TNFRSF9 GMFG SLC2A6 AICDA ARL5C PTGS2 STC1 PDPN CD38 TREX1 ACSL1 IFITM3 SOCS1 SELENOW HCAR2 SLC31A2 SOX11 MAOB GPR18 MX1 PHF11 RGS9 USP18 SEMA4A INHBA MNDA TAP1 NTNG2 STAT1 TSPAN18 UPP1 CST7 ABCA1 AGRN MREG MMP13 RASL11A MMP3 HIF1A IL6 CMKLR1 PTGES SDC1 IL18BP RALGPS2 HTR1B RARRES2 CFB TXLNB ZCCHC14 BATF2 LMCD1 PHACTR1 TNIP3 APBA1 DAXX UBD KLB ITGA5 SLFN12 COL3A1 CLEC2D PLA2G7 CLEC4D SOCS3 MRPL39 FGL2 GBP6 NLGN2 DDB2 ISG20 XYLT2 COL5A3 BMPR1B LUM FCGR1A SOD2 MPP2 PYHIN1 PPBP NOD2 CXCL2 NECTIN4 RBPMS CASP4 BST2 PARP12 CXCL1 MGAT4A TBX3 SLPI PLAC8 PSMB9 HP ICAM1 CCL5 TGM1 EPSTI1 TNFSF9 TNFSF11 ARID3B IL12B ISG15 ADAR LTA SAMHD1 SLAMF7 ADRA2A PILRA SP100 RSAD2 STAT4 PHF8 SMOC2 ELL2 GLP2R CCR7 APLN IL15 GLRX IL1RN GFPT2 F3 AGTRAP GPR141 RTP4 MLLT6 DNMT3L IFI27 NOS2 PML GREM1 TMEM45A PARP9 ITGAM OAS2 PRG4 AOAH RELB NOX4 NR1I4 GPR84 ZMYND15 ADORA2B PLEKHA7 SPINK2 IER3 ENPP4 LAMA1 SALL2 OAS3 TNFSF10 SLCO3A1 CLEC4E CXCL14 CD14 JAM2 IGFBP5 GSTT2 DST LRRC4 CXCL16 PDE10A SAA2 AOC1 ZNFX1 SLAMF9 FAM3B MEFV RASGRP1 TIMP1 GEM SKIL HTR7 EHD1 DTX3L OSMR MX2 SMAD3 GBP1 JAML PTX3 CLIC5 INPP5B RAPGEF2 PPFIBP2 OVOL1 PROCR PARP14 CFAP251 MARCKSL1 NOD1 LY6S GCNT2 SPIC GCH1 IRAK3 IL12RB1 ITGAL DUSP16 AIF1 KCTD12 PLA1A CXCL10 P2RY13 TLR2 IFIT2 INPP4B PLPP1 IL1B ICOSLG CHIC1 TNFRSF14 TRIM34 RAPGEF5 GBP2 IFIT3 PTGER4 IL18 EBI3 ZNF319 ARG2 CCL22 SP110 IRGM ETS2 KLRK1 MMP10 IL19 FNDC1 TAPBP CRIPTO IFNG IL23R PLCB4 SLFN5 ADAMTS4 SLC49A3 GBP3 MMP14 NFXL1 RAB20 UBE2L6 IFNB1 RIGI SLAMF1 CSF3 FPR1 NLRP3 IL36G ANGPT1 CD55 HAS2 LIPG GSTT1 LST1 TLR1 NELL1 TNFSF15 SLC7A11 CXCL5 TNF RASA4 DCN PFKFB3 BNIP3 C3 TNIP1 PIK3AP1 EGR1 CD200 SLC28A2 CCL8 LGALS3BP IL13RA1 SERPING1 HAMP STAT2 CXCL9 TMC3 TRAF1 PDE7B PSMB8 C2 GLIS3 DHX58 SLC13A3 BST1 SLITRK6 CD274 BATF POU2F2 IRF7 PRDX5 GZMB SLAMF6 TMPRSS4 FBXO39 XKR8 C1R PIM2 IKBKE NT5C3A CCRL2 JAG1 TRIM21 SOX30 HDC CFLAR IL10 TMEM171 CDC42EP2 SMOC1 ZBP1 PNP GSTT4 ACP3 IFI44 PARP11 SERPINE1 NFKBIE UBA7 CCL3 EGLN3 ITGA11 SLFN13 CD86 SAMSN1 PLAT GPR35 CLEC6A OLR1 GBGT1 NKD2 PHLDA1 ALOX12 IL1A KCNA3 ACP2 OSBPL3 MXD1 CD69 SP140 ATP10A TNFAIP6 CYBB CP TOX CPD OASL CD40 IFIT1 SERPINB2 IL36A ELOVL2 MALT1 SMPDL3B TRIOBP LIMD2 BIRC3 LRRC8C TIMD4 MARCO
